Paper: PMC13555779
Source: Rummagene, which extracts columns of genes from supplementary tables. Genes are given as human symbols even where the study used another organism, and not in the table's order.

Column: v1.xml-Table_2-CYP
Genes (6): CYP1A2, CYP2C19, CYP2C9, CYP2D6, CYP2E1, CYP3A4
